Paper: PMC10326024
Gene lists read by software from the paper's tables and supplementary files (Rummagene). Names were converted to human gene symbols, whatever the organism studied; row order is not kept.

Column: 41392_2023_1458_MOESM2_ESM.pdf-36-THIL
Caption: 409 proteins potentially associated with MG53 in both HCT116 and AGS cells (Supplementary Table **S1**)  Supplementary Table S1
Genes (11): TOMM40, PSMD7, MYD88, CCND1, POLR2C, PYCR2, PCNA, ACTB, ACAT1, JUN, GNA11

Column: 41392_2023_1458_MOESM2_ESM.pdf-37-CCND1
Caption: 409 proteins potentially associated with MG53 in both HCT116 and AGS cells (Supplementary Table **S1**)  Supplementary Table S1
Genes (12): ACTB, LAMB3, SCN2A, JUN, SEC13, BMI1, CTSE, STUB1, MYD88, GNA11, CCND1, POLR2C
